Paper: PMC8096899
Gene lists read by software from the paper's tables and supplementary files (Rummagene). Names were converted to human gene symbols, whatever the organism studied; row order is not kept.

Column: Table_2.XLS-down_Test_vs_Ctrl-Unnamed_5
Caption: Click here for additional data file
Genes (274): DUSP6, HACD4, ANG, PLEKHB1, TERT, C1QL3, GPR150, SLC2A1, FGF11, CKMT2, ZKSCAN2, EFEMP2, PPM1L, SIDT2, PROCA1, IL5, LIG1, MAPK7, LST1, BBC3, KLF7, CCL23, MCC, KDM3A, TMEM86A, RAB39B, GPT2, PLOD2, KIAA0408, SACK1B, LAD1, H2AC6, IDH2, ALDH6A1, MDM2, ENO2, WSB1, FAM13A, FCRL3, GADD45A, ADD3, POTEB, CA9, DOCK6, AK4, ZNF75D, GNA15, MAOA, CCDC74A, TSC22D3, COL8A1, OGFOD2, SAPCD1, IRX3, SLC29A4, ITSN1, NGEF, ZSCAN18, TUBAL3, NAXE, SYT11, DPYSL4, ATP6V0A4, KRT6B, MTMR9, TUBE1, ERO1A, POT1, AARS1, GKN1, SESN2, IGFBP3, ART4, ADPRM, KIF26A, OPA1, ANKRD9, GLS2, SYNE3, CXCR4, GPR162, SERPINE1, NCAM1, SOX15, MRC2, PGM2L1, CSPG5, ARID5A, CDON, SNAPC3, RNASE11, ATP1A3, DRAM2, DRD3, PPP1R27, RTL5, MOG, FBXO16, PLCD1, MDK, ZCWPW1, PDK1, DLL1, GIPR, KCTD11, DYNC2H1, CEP68, PERM1, OSCP1, LARGE2, HSF2BP, TNS4, OPRL1, P4HA1, SPINT1, ROBO3, SLC2A14, MYRFL, DCAF10, MTMR11, TFPI2, MYLIP, EPHA1, DHRS4, C14orf93, LIAS, DUX4, LAMP3, DDIT4, CACNG7, CDT1, LAMA3, ATG16L2, DDIT3, APBB1, EBAG9, MT1X, ERRFI1, VEGFA, CREB3L4, PDE4DIP, RAD51B, FHL1, CCDC28A, SPESP1, ARHGAP8, JUND, ERN1, CDH1, BLTP1, IFI16, KLHL3, DNAH14, GPI, TMEM119, CRYL1, EVL, TNIK, GPR83, TMEM8B, CKMT1A, CEND1, MAP4K1, SCIMP, P4HA2, GRB7, PKP1, ATP6V1E2, ZNF25, ZNF395, IRF6, DONSON, ADAM15, RAB6B, KDM4B, COL17A1, YBX2, RAET1G, IGFBP1, SYT10, CDKN2A, TDRD5, VLDLR, TMPRSS4, NT5M, NUDT8, AKNA, NXPH4, TMC4, GREM1, RHD, FAM3A, ATG10, PPP1R15A, CCL20, SETD4, PNLDC1, FYB1, SRPX, ADM, DPYD, HERPUD1, RAB4B, RYR1, MAFF, HPS4, GDF15, HINT2, CCDC185, PLIN2, RNF157, CAPS2, HOXC12, RHCE, PCSK4, HES7, EFNB3, SLC22A17, RBM12, MTURN, PIM3, GPR155, CCL26, PCOLCE2, SFI1, PFKL, CLIC6, C1QTNF8, SCNN1B, SALL4, ANKRD31, KRTAP12-1, S100A8, ARG2, LRFN3, APOB, HID1, PADI2, PIANP, HK2, TPSG1, NGDN, SLC2A3, ANGPTL4, GPR87, LAT, ESRP1, ZBTB16, DZANK1, FLI1, NEBL, H3C4, DGKB, MST1, WDR33, CHMP4C, CACNG6, LRRC23, UPK1A, CEP120, IQCH, AMT, TSHZ1, S100PBP, ALDOC, AOX1, CDH3, CHGB, DDX54, SCNN1G, RSAD2, CCNA1, UBL7, IP6K2
